Gene lists read by software from the paper's tables and supplementary files (Rummagene). Names were converted to human gene symbols, whatever the organism studied; row order is not kept.

Genes (95): ACTR3, ADAR, ADD3, ARHGDIB, ATRX, C21orf91, CAPZA1, CBX3, CD38, CD3G, CD99, CFL1, CLEC2D, CNN2, COX6C, ELF1, EPSTI1, ERAP2, ETS1, EZR, FAM107B, FKBP5, GBP4, GIMAP4, GLS, GPRIN3, GYPC, HLA-B, HNRNPA2B1, HNRNPA3, HNRNPC, HNRNPD, HNRNPK, HNRNPU, IFI16, IK, IL2RG, ISG20, LBR, LNPEP, MACF1, MAT2B, MATR3, MSN, MYH9, NAP1L4, NDUFB9, NHERF1, NONO, NUCLEOLIN, OAS2, PARP1, PFN1, PPIA, PPP1CA, PPP2R5C, PRKACB, PRRC2C, PSMB8, PSMB9, PSME1, PTPRC, PTPRCAP, RAC2, RAD21, RASGRP1, RESF1, RIPOR2, RNF19A, RNF213, SAMD9, SAMD9L, SET, SLAMF6, SLC38A1, SLFN5, SMAP2, SMCHD1, SNRPD2, SP100, SP140, STAT1, SYNE2, TAP1, TPM3, TPM4, TPR, TRANK1, TRIM22, UBXN4, WIPF1, XRCC5, XRN1, YWHAZ, ZC3HAV1
Column: jci-133-166741-s077.xlsx-S7_CNA_Top_100_Genes-NAM-PC1
Caption: Supplemental tables 1-9

Genes (93): ABHD17A, ACOT7, ADAMTS2, ADGRG1, ALOX15B, APBA2, AREG, ARHGAP24, ASCL2, B3GAT1, C1orf21, CCL5, CCND3, CD163, CD2, CD69, CD7, CD8A, CDC45, CDT1, CES1, CLIC3, CLSPN, COL19A1, CST7, CTSW, CXCR4, CYGB, DDIT4, DUSP2, E2F1, FCRL6, FEN1, FGFBP2, FKBP5, GINS2, GNLY, GPER1, GZMA, GZMB, GZMH, GZMM, HOPX, IL1R2, JDP2, KLF9, KLRD1, KLRF1, LAIR2, LLGL2, LY6E, MATK, MCEMP1, MCM10, NCR1, NETO1, NKG7, PATL2, PAXX, PCNA, PER1, PHC2, PLEKHF1, PPP2R2B, PRCD, PRF1, PRSS23, RETN, RGS9, S1PR5, SAP30, SH3PXD2B, SLC1A3, SLC38A11, SMAP2, SOCS1, SPON2, SRGAP1, SYTL3, TBX21, THBS1, TK1, TSC22D3, TSEN54, TTC16, TTC38, TYMS, UACA, UBE2M, YPEL1, ZAP70, ZBTB16, ZWINT
Column: jci-133-166741-s077.xlsx-S7_CNA_Top_100_Genes-NAM-PC2
Caption: Supplemental tables 1-9

Genes (92): A2M, ADAMTS2, AKAP19, ALOX15B, APBA2, AQP10, ARHGAP6, BTG1, C19orf33, CAVIN2, CD163, CD9, CDC14A, CLDN5, CLEC1B, CMTM5, CTTN, CXCR4, DDIT4, DNM3, ELOVL7, ENKUR, FBXO32, FKBP5, FLT3, FMN1, GNAZ, GNG11, GP1BA, GP6, GP9, GRHL1, HGD, IL1R2, IL7R, IRS2, ITGB3, ITGB5, KLF9, KLRG1, LDLRAP1, LGALS12, LGALSL, LTBP1, LY6G6F, LY9, MAML2, MFAP3L, MYLK, NCK2, NSG1, OXNAD1, PDE5A, PEAR1, PF4, PIK3IP1, PRKAR2B, PTCRA, PZP, RCAN3, RGS18, RPL21, RPL30, RPL32, RPL34, RPL36A, RPS10, RPS21, RPS27, RPS3A, SEC14L5, SESN1, SFTPB, SH3BGRL2, SMAP2, SPOCK2, STMN3, TAL1, THBS1, TMEM40, TNFSF8, TNNC2, TOMM7, TRABD2A, TSC22D3, TSPAN18, TUBA4A, TUBB1, TXNIP, VSIG1, ZBTB16, ZFP36L2
Column: jci-133-166741-s077.xlsx-S7_CNA_Top_100_Genes-NAM-PC3
Caption: Supplemental tables 1-9

Genes (94): ADAM8, ADGRG1, ADRB2, APBA2, ASCL2, ATM, BCL2, BIRC3, C1orf21, CACNA2D2, CCL5, CCR6, CD37, CD7, CD8A, CISH, COL19A1, COL6A2, CR2, CST7, CTSW, CX3CR1, CXCR4, DDX3Y, DDX5, DSP, FCER2, FCRL6, FGFBP2, FLT3LG, FOLR3, GNPTAB, GPRASP1, GZMH, GZMM, HOPX, HVCN1, IL4R, IL7R, ITGAM, JUND, KCNG1, KDM5D, KLRD1, KLRG1, LLGL2, LTB, LY9, MAML2, MATK, MBP, MLLT6, MYBL1, NBPF10, NCR3, NIBAN3, NKG7, NSG1, PARP8, PATJ, PDZD4, PHF1, PLEKHA1, PLEKHG3, PPP2R2B, PRF1, PRSS23, PTCH1, PTGDR, PTGER2, PTPN4, RBL2, RPS10, RPS4Y1, S1PR5, SLC38A11, SORL1, SPON2, SYTL3, TAGAP, TBX21, TCL1A, TNFSF14, TNRC6C, TRABD2A, TSPAN32, TTC38, TXNIP, USP9Y, UTY, VCAN, VPREB3, ZFY, ZNF683
Column: jci-133-166741-s077.xlsx-S7_CNA_Top_100_Genes-NAM-PC4
Caption: Supplemental tables 1-9

Genes (93): ABLIM1, ADTRP, ANKRD22, APBA2, APOL4, APOL6, BCL11B, BCL2, CAMK4, CCR7, CD3E, CD8B, CISH, CMPK2, DDX60, DDX60L, DTX3L, EIF2AK2, EPHX2, EPSTI1, ETV7, FCGR1A, FHIT, FLT3LG, GBP1, GBP4, GBP5, GIMAP5, GIMAP7, GPR171, HAPLN3, HERC5, HERC6, IFI44, IFI44L, IFI6, IFIT1, IFIT2, IFIT3, IFITM1, IL6ST, IL7R, INPP4B, ISG15, ITGA6, ITK, LEF1, LGALS3BP, LINS1, MAL, MAML2, MX1, MX2, NELL2, NOG, OAS3, OASL, OXNAD1, PARP9, PATJ, PDE3B, PGAP1, PIK3IP1, PIM1, PRKCA, PRMT2, RASGRF2, RCAN3, RETREG1, RIGI, RNF144A, RNF157, RSAD2, SATB1, SCML1, SELENOM, SELL, SERPING1, SOCS1, STAT1, STAT2, STMN3, TCF7, TMEM123, TNFSF10, TRABD2A, TRAT1, TRIM22, TSHZ2, TXK, TXNIP, USP18, XAF1
Column: jci-133-166741-s077.xlsx-S7_CNA_Top_100_Genes-NAM-PC5
Caption: Supplemental tables 1-9

Genes (96): ADGRG1, AKR1C3, ALOX5AP, ARHGAP24, BCL11A, C1orf56, CAPG, CCSER1, CD160, CD7, CIITA, CLEC12A, CLEC4C, CLIC3, CMKLR1, CMPK2, CTBP2, CTSW, DDIT4, DDX60, DHRS3, DNASE1L3, DUSP1, EIF2AK2, FCRL6, FOS, FOSB, GAPT, GPR65, GSAP, GSN, GZMB, GZMM, HLA-DMB, HOPX, IFI44, IFI44L, IFIT1, IFITM1, IGFBP7, IL13RA1, IL2RB, IRF7, IRF8, IVNS1ABP, JUP, KIR2DL2, KLF4, KLF6, KLRD1, KLRF1, LILRA4, LRRC26, MARCKS, MATK, MMP23B, MPEG1, MX1, MYBL1, NCR1, NCR3, NIBAN3, NKG7, NMUR1, P2RY14, PATL2, PHACTR1, PLAAT3, PLD4, PPP1R15A, PRF1, PRKX, PRSS23, PTGDR, PTPRE, PTPRS, RAB11FIP1, RSAD2, S1PR5, SERPINF1, SH2D1B, SIGLEC1, SIRAL2, SLC15A4, SOCS1, SPON2, SYNGR1, TTC38, TXK, TXNIP, UGCG, VAV3, WDFY4, XCL2, ZBTB16, ZFP36L2
Column: jci-133-166741-s077.xlsx-S7_CNA_Top_100_Genes-NAM-PC6
Caption: Supplemental tables 1-9

Genes (93): ACRBP, AKAP19, AKR1C3, ALOX12, ARHGAP6, BEND2, BEX3, C19orf33, CALD1, CAVIN2, CD151, CD9, CFAP70, CHST2, CLDN5, CLEC1B, CLU, CMTM5, CTDSPL, CTSA, CTTN, CXCL5, DERL3, ESAM, F13A1, FAXDC2, FKBP11, GAS2L1, GFI1B, GNG11, GNG7, GP9, GPX1, H2AC6, H2BC11, HIPK2, HLA-DQA2, IGFBP7, IGLL5, ITGA2B, ITGB3, ITGB5, JCHAIN, KLRF1, LCN2, LGALSL, LY6G6F, MAP3K7CL, MFAP3L, MMD, MPIG6B, MTURN, MYL9, MYLK, MZB1, NCOA4, NRGN, NT5M, PDE5A, PDGFA, PDZK1IP1, PF4, PF4V1, PGRMC1, PKHD1L1, PPBP, PRKAR2B, PTCRA, PTGS1, RAB32, RGS18, RUFY1, SCGB1C1, SCN1B, SEC11C, SELP, SH3BGRL2, SPARC, SPON2, SPX, SSR4, TGFB1I1, TIMP1, TMEM158, TMEM40, TNFRSF17, TPM1, TREML1, TSC22D1, TUBB1, TXNDC5, VCL, VNN1
Column: jci-133-166741-s077.xlsx-S7_CNA_Top_100_Genes-NAM-PC7
Caption: Supplemental tables 1-9

Genes (97): AKAP13, AKAP9, AKNA, ALAS2, ANKRD11, AOAH, APMAP, ATF7IP, ATM, ATRX, BTG1, BTG2, CCNL1, CD160, CD300A, CD74, CELF2, CEMIP2, CEP78, CLIC3, CMC1, COBLL1, CSF1R, CTSS, CXCR4, CXXC5, CYBA, DDIT4, DDX17, DDX5, DUSP1, DUSP2, FAM133B, FCGR2A, FCRL1, HBA1, HBA2, HBB, HERPUD1, HLA-B, HLA-DMA, HLA-DMB, HLA-DRA, HLA-DRB1, HVCN1, JAK1, JUNB, LSP1, MAP3K8, MEF2C, MIS18BP1, MT-ATP6, MT-CO1, MT-CO2, MT-CO3, MT-ND1, MT-ND3, MT-ND4, MYO1F, NAMPT, NBPF10, NIN, NKTR, NPC2, OGT, PLCG2, PLPP5, PNRC1, POLR2J3, PRKCB, RBM39, REL, RHBDF2, RHOQ, RNF149, SEC62, SEL1L3, SERPINA1, SIK1, SLC25A37, SLC25A39, SMAP2, SRRM2, STX7, TGFBR2, THEMIS2, TMEM154, TNFAIP3, TUT7, TXNIP, TYROBP, UBB, USP28, UTRN, ZBTB16, ZFP36, ZFP36L1
Column: jci-133-166741-s077.xlsx-S7_CNA_Top_100_Genes-NAM-PC8
Caption: Supplemental tables 1-9

Genes (86): ANGPTL1, AQP9, ARHGAP24, ASGR2, AVP, BANK1, BCL2, BEX3, C20orf204, CA6, CCL3L3, CISH, CLU, COL4A3, COL4A4, CR1, CRHBP, CRIP2, DYSF, EML6, EPHB3, FAM13A, FAM20A, FANK1, FCRL2, FOLR3, GOLGA8B, HLA-DQA2, HP, HSPA1B, HSPB1, HTRA1, IGF1, IL7R, ITGA1, JCHAIN, JSRP1, KDM5D, KLK1, KLRC3, LEF1, LRRN1, LTB, NAIP, NEBL, NELL2, NPDC1, NPR3, OSBPL10, PATJ, PGGHG, RALGPS2, RIC3, RNASE1, RNASE2, RPS4Y1, S100A12, S100A8, S100A9, SCX, SELENOM, SH3YL1, SIRAL2, SLC1A3, SNCA, SOCS2, SOCS3, SOX5, SPINK2, SSPN, STAB1, STMN3, SYT1, TCEA3, TMT1B, TNFSF8, TNNT1, TRABD2A, TSPAN18, TTN, USP9Y, UTS2, UTY, VCAN, ZNF683, ZNF860
Column: jci-133-166741-s077.xlsx-S7_CNA_Top_100_Genes-NAM-PC9
Caption: Supplemental tables 1-9

Genes (89): ACRBP, AKAP19, ALOX12, ARHGAP6, BEND2, BEX3, C19orf33, CALD1, CAVIN2, CD151, CD9, CDKN2D, CLDN5, CLEC1B, CLU, CMTM5, CTDSPL, CTSA, CTTN, CXCL5, ENKUR, ESAM, F13A1, FAXDC2, FHL1, GAS2L1, GFI1B, GNAZ, GNG11, GP9, GPX1, GRAP2, GUCY1B1, H2AC6, H2BC11, HGD, ITGA2B, ITGB3, ITGB5, KIFC3, LCN2, LGALSL, LY6G6F, MAP3K7CL, MFAP3L, MMD, MPIG6B, MTURN, MYL9, MYLK, NCOA4, NRGN, NT5M, PCSK6, PDE5A, PDGFA, PDZK1IP1, PF4, PF4V1, PGRMC1, PLA2G12A, PPBP, PRKAR2B, PTCRA, PTGS1, RGS18, RSAD2, RUFY1, SCGB1C1, SCN1B, SELP, SH3BGRL2, SMIM5, SNN, SOCS3, SPARC, SPX, TGFB1I1, TMEM140, TMEM158, TMEM40, TNNC2, TPM1, TREML1, TSC22D1, TSPAN33, TUBA4A, TUBB1, VCL
Column: jci-133-166741-s077.xlsx-S7_CNA_Top_100_Genes-NAM-PC10
Caption: Supplemental tables 1-9

Genes (95): AIF1, ALDH2, ANKRD13D, AP1S2, ARHGEF10L, ASGR1, BRI3, CACNA2D3, CAMK1, CARD9, CD14, CD160, CD300LB, CD33, CD68, CEBPA, CFD, CFP, CKB, CLEC10A, CLEC4A, CLEC7A, CPVL, CSF1R, CSF2RA, CSF3R, CST3, CSTA, CYP27A1, DST, ENHO, FCER1A, FCGRT, FCN1, GAA, GADD45B, HLA-DQA2, HLA-DQB2, HRH2, IER3, IER5L, IFI30, IGSF6, JAML, JUNB, JUND, KLRB1, LGALS2, LILRA2, LMO2, LRMDA, LRP1, LRRC25, LST1, LYZ, MATK, MS4A6A, MT-ND1, MT-ND2, MT-ND3, MT-ND4L, MTMR11, MYCL, NAGK, NBEAL1, NDRG2, NINJ1, NR4A2, OGFRL1, OLIG1, OSCAR, PID1, PILRA, PLAUR, PLD4, PLXNB2, PRAM1, PYGL, RAB32, RASSF4, RNF130, RNH1, RPS27, RTN1, RXRA, SLC43A2, SLC46A2, SULF2, TGFBI, TNFAIP2, TNNI2, TYROBP, UPK3A, ZNF385A, ZNF467
Column: jci-133-166741-s077.xlsx-S7_CNA_Top_100_Genes-NAM-PC1_1
Caption: Supplemental tables 1-9

Genes (97): ACTR2, ADA2, AFTPH, AHNAK, ANKRD12, ANTXR2, ATM, ATP2B1, ATRX, BTG2, CCNI, CD27, CD4, CD44, CDKN1B, CHD4, DDX17, EEF1A1, EEF2, EIF4B, EVI2B, FAM107B, FOXP1, FYB1, GTF2I, IER2, IRF2BP2, KLF6, KMT2C, LGALS2, MAP3K1, MAT2B, MBNL1, MCL1, MEF2C, MPEG1, MTPN, MYCBP2, NAP1L1, NBPF10, NCOA3, NUFIP2, OSBPL8, PABPC1, PCBP1, PCBP2, PCMTD1, PDCD4, PHACTR2, PNISR, PNRC1, POU2F2, PPP1R15A, PRKAR1A, PTBP3, RASGRP1, RIPOR2, RPL13A, RPL21, RPL23, RPL27, RPL27A, RPL31, RPL37A, RPL38, RPL7, RPL9, RPLP2, RPS11, RPS14, RPS16, RPS20, RPS27, RPS29, RPS8, SERINC1, SESN3, SON, SPTBN1, SRSF5, ST13, STK38, TBC1D9, TCF7, TMEM154, TNFAIP8, TNRC6B, TPT1, TRAM1, TTC3, UBE2H, WDR82, YPEL3, YWHAZ, ZFP36, ZFP36L1, ZNF217
Column: jci-133-166741-s077.xlsx-S7_CNA_Top_100_Genes-NAM-PC2_1
Caption: Supplemental tables 1-9

Genes (100): ACTB, ACTR3, ADAR, ANKRD22, APOL6, ARPC2, ARPC3, B2M, BAZ1A, BST2, CFL1, CHMP5, CLEC2B, CMPK2, DBI, DDX60, DDX60L, DNAJA1, DRAP1, DTX3L, EIF2AK2, EPSTI1, FBXO6, FCER1G, FCGR1A, GBP1, GBP2, GBP4, GBP5, GCH1, GUK1, H3-3B, HELZ2, HERC5, HLA-A, HLA-C, IFI16, IFI35, IFI44, IFI44L, IFI6, IFIH1, IFIT1, IFIT2, IFIT3, IFITM1, IFITM2, IFITM3, IRF1, ISG15, LAP3, LGALS9, LY6E, MT2A, MX1, MX2, MYL6, NMI, NUB1, OAS1, OAS2, OAS3, OASL, PARP14, PARP9, PLAAT4, PLAC8, PLSCR1, POMP, PRF1, PSMA4, PSMB10, PSMB3, PSMB8, PSMB9, PSME1, PSME2, RAC2, RBCK1, RIGI, RNF213, RSAD2, RTP4, SAMD9, SAMD9L, SP110, STAT1, STAT2, TAP1, TMSB4X, TNFSF10, TPM3, TRIM22, UBB, UBE2L6, USP18, VAMP5, WARS1, XAF1, XRN1
Column: jci-133-166741-s077.xlsx-S7_CNA_Top_100_Genes-NAM-PC3_1
Caption: Supplemental tables 1-9

Genes (93): ACTG1, ANP32B, ATP5F1A, ATP5F1C, ATP5F1E, ATP5IF1, ATP5MC3, ATP5MF, ATP5MG, ATP5PF, ATP5PO, BTF3, CALM3, CCDC167, CD27, CD59, CHCHD2, CLIC1, CNN2, COX5A, COX6B1, COX6C, COX7A2, COX7B, COX8A, COXFA4, DECR1, EIF3K, ETFB, GAPDH, GMFG, GTF3C6, GUK1, GZMK, H2AZ2, HINT1, HMGB1, HMGN2, IDH2, ISG20, LIMS1, MRPL51, MRPL54, MRPS15, MT-ATP6, MT-CO2, MT-CO3, MT-CYB, MT2A, MYL6B, MZT2A, MZT2B, NDUFA1, NDUFA12, NDUFA2, NDUFB10, NDUFB4, NDUFS5, NDUFV2, NUDT1, PARK7, PCLAF, POMP, PPIA, PRDX2, PSMA4, PSMA5, PSMB1, PSMB6, PSMB8, PSMB9, PSMD8, PSME2, PTTG1, RBM3, RPA3, RPL36AL, RPLP0, RPS2, RPS4X, RTRAF, S1PR4, SLC25A3, SLC25A5, SNRPD1, SNRPF, SRP14, SUB1, TMEM258, TMSB10, TMSB4X, TXNDC17, UQCRH
Column: jci-133-166741-s077.xlsx-S7_CNA_Top_100_Genes-NAM-PC4_1
Caption: Supplemental tables 1-9

Genes (98): ACTG1, ARPC2, ARPC3, ATP5F1B, ATP5IF1, ATP5MC3, ATP5PF, AURKAIP1, BANK1, BHLHE41, BRK1, CARHSP1, CCDC167, CD19, CD72, CD79A, CD79B, CD81, CHCHD2, CIB1, CLIC1, COPE, CORO1A, COX5A, CRIP1, CSK, CXXC5, CYBA, DAPP1, DYNLL1, EZR, FCGR2B, FCRL2, FCRL5, FCRLA, GABARAPL2, GAPDH, GDI2, GNAS, GTF3C6, H2AZ2, H3-3A, HMGB1, IRAG2, JPT1, JUND, LSP1, MAP2K2, MRPL40, MRPL51, MS4A1, MT-ATP6, MT-CO1, MT-CO2, MT-CO3, MT-CYB, MT-ND4, MXD4, MYL6, NDUFB10, NDUFV2, ODC1, ORAI2, P2RX5, PARK7, PARP1, PDLIM1, POU2F2, PPIA, PPP1CA, PPP1R14A, PRDX5, PRDX6, PSMB1, PSMD8, RAC2, RALGPS2, S1PR4, SEC11A, SEC61B, SHMT2, SLC25A3, SLC25A5, SNRNP25, SNX5, SRSF9, SUB1, TAGLN2, TNFRSF13B, TPD52, TRAPPC1, TSPAN3, TUFM, UCP2, UQCRH, VCP, WEE1, ZNF706
Column: jci-133-166741-s077.xlsx-S7_CNA_Top_100_Genes-NAM-PC5_1
Caption: Supplemental tables 1-9

Genes (95): ARHGDIB, CACYBP, CALM3, CALR, CALU, CAVIN2, CCDC167, CD27, CD38, CDV3, CLPTM1L, CLU, CNPY2, CRELD2, CTLA4, DAD1, DDOST, DDX3Y, DERL1, DNAJB11, EIF1AY, ELL2, ERAP2, ERLEC1, FKBP11, FKBP2, GGH, GNAS, GNG11, H1-2, HDLBP, HLA-C, HM13, HSP90AA1, HSP90AB1, HSP90B1, HSPA5, HSPD1, IL32, JCHAIN, JPT1, KDELR2, KDM5D, LIMS1, LMAN1, LMAN2, MAN1A1, MANF, MYDGF, MYL6, MYL9, MZB1, NRGN, ODC1, OST4, P4HB, PDIA4, PDIA6, PF4, PGRMC1, PIM2, POU2AF1, PPBP, PPIB, PRDX4, RABAC1, RGS10, RPN2, RPS26, RPS4Y1, RRBP1, SAR1B, SDF2L1, SEC11C, SERF2, SOD1, SPCS2, SPCS3, SRM, SSR2, SSR3, SSR4, TENT5C, TMED9, TMEM59, TOP1, TPM4, TXNDC11, TXNDC15, TXNDC5, UQCRH, USP9Y, UTY, XBP1, ZFY
Column: jci-133-166741-s077.xlsx-S7_CNA_Top_100_Genes-NAM-PC6_1
Caption: Supplemental tables 1-9

Genes (91): AAK1, ACAP1, ACTG1, APBB1IP, ARAP2, ARGLU1, ARHGAP25, ARHGEF1, ARID4B, ARPC2, BCL11B, BICDL1, BIN1, CBLB, CD2, CD28, CD3D, CD3E, CD3G, CD52, CD6, CD81, CD84, CD8B, CIB1, CLDND1, CLEC2D, CNN2, CORO1A, DDX17, DENND2D, DGKA, ETS1, EVL, FAM107B, FCMR, FNBP1, FYB1, FYN, GBP2, GIMAP1, GIMAP4, GIMAP5, GIMAP7, GMFG, GPR183, GYPC, GZMK, LAT, LBH, LCK, LDHB, LIMD2, LUC7L3, LYAR, MACF1, MCUB, MT1F, NAP1L4, NDUFA12, NOSIP, NSD3, OCIAD2, OPTN, PCSK7, PNISR, PNN, PPP2R5C, PSMB8, PTPRC, PTPRCAP, RAC2, RASGRP1, RCSD1, RHOH, RNASEH2B, SF1, SH2D1A, SIT1, SKAP1, SLFN5, SPTBN1, STK17A, SYNE2, SYNRG, TBC1D10C, TCF7, TLE5, TMSB4X, TPR, TRAF3IP3
Column: jci-133-166741-s077.xlsx-S7_CNA_Top_100_Genes-NAM-PC7_1
Caption: Supplemental tables 1-9

Genes (94): ACRBP, AKAP19, ALOX12, ARHGAP6, BEND2, BEX3, C19orf33, CARD19, CAVIN2, CD9, CES1, CISH, CLDN5, CLEC1B, CLU, CMPK2, CMTM5, CTDSPL, CTSA, CTTN, EGFL7, ENKUR, ESAM, F13A1, FAXDC2, FHL1, GAS2L1, GBP1, GFI1B, GNAZ, GNG11, GP1BA, GP9, GPX1, GRAP2, GUCY1B1, H2AC6, HAPLN3, HERC6, HGD, IFI44, IFI44L, IFI6, IFIT1, IFIT3, ISG15, ITGA2B, ITGB3, ITGB5, LGALSL, LIMS1, LTBP1, LY6G6F, MAP3K7CL, MFAP3L, MMD, MMRN1, MPIG6B, MTURN, MX1, MYL9, MYLK, NEXN, NRGN, NT5M, PDE5A, PDGFA, PF4, PGRMC1, PLA2G12A, PPBP, PRKAR2B, PTCRA, PTGS1, RAB27B, RGS10, RGS18, RNASE2, RSAD2, RUFY1, SELP, SH3BGRL2, SPARC, TAL1, TMEM158, TMEM40, TNNC2, TPM1, TREML1, TSC22D1, TSPAN33, TUBA4A, TUBB1, VCL
Column: jci-133-166741-s077.xlsx-S7_CNA_Top_100_Genes-NAM-PC8_1
Caption: Supplemental tables 1-9

Genes (98): ACTB, ACTG1, ACTR2, ACTR3, ARHGDIB, ARL6IP4, ARPC1B, ARPC2, ARPC3, ARPC4, ARPC5, ATP5F1E, ATP5IF1, ATP5MF, CALM1, CALM3, CAP1, CAPZA1, CAPZB, CD53, CDC42, CFL1, CNN2, CORO1A, COTL1, COX6B1, COX6C, COX8A, CSK, CSTB, CTSC, CX3CR1, DBI, DRAP1, EIF1, ELOB, FLNA, GLRX, GMFG, GNAI2, GNB2, GNG5, GPSM3, H3-3A, H3-3B, HLA-B, HLA-E, HMGN2, HNRNPK, IFI16, ITGAL, LAMTOR4, LCP1, LIMD2, LRRFIP1, LY6E, MSN, MYH9, MYL12A, MYL6, NAP1L1, NDUFA2, NDUFB2, NEDD8, NOP10, PCBP1, PFN1, PLEK, POLR1D, PPIA, PPP1CA, PPP1R18, PSMA4, PSMB8, PSMB9, PSME1, PTP4A2, PTPRC, RAC2, RBX1, RHOA, RPS26, SASH3, SERF2, SLC25A5, SPN, SRP14, SUMO2, TMSB10, TMSB4X, TPM3, UBC, UBL5, VASP, WDR1, WIPF1, YWHAB, YWHAZ
Column: jci-133-166741-s077.xlsx-S7_CNA_Top_100_Genes-NAM-PC9_1
Caption: Supplemental tables 1-9

Genes (99): ALAS2, ATP5MG, BTF3, COX4I1, COX7C, DDX3Y, EEF1A1, EEF1B2, EEF1D, EIF1AY, FAU, GLRX5, GYPC, HBA1, HBA2, HBB, NACA, RACK1, RPL10, RPL10A, RPL11, RPL12, RPL13, RPL13A, RPL14, RPL15, RPL18, RPL18A, RPL19, RPL21, RPL22, RPL23A, RPL24, RPL26, RPL27, RPL27A, RPL28, RPL29, RPL3, RPL30, RPL31, RPL32, RPL34, RPL35, RPL35A, RPL36, RPL36AL, RPL37, RPL37A, RPL38, RPL39, RPL4, RPL41, RPL5, RPL6, RPL7, RPL7A, RPL8, RPL9, RPLP0, RPLP1, RPLP2, RPS11, RPS12, RPS13, RPS14, RPS15, RPS15A, RPS16, RPS18, RPS2, RPS21, RPS23, RPS24, RPS25, RPS27, RPS27A, RPS28, RPS29, RPS3, RPS3A, RPS4Y1, RPS5, RPS6, RPS7, RPS8, RPSA, S100A10, SEC62, SELENBP1, SLC25A37, SLC25A39, TMSB10, TOMM7, TPT1, UBA52, UBB, UQCRB, UTY
Column: jci-133-166741-s077.xlsx-S7_CNA_Top_100_Genes-NAM-PC10_1
Caption: Supplemental tables 1-9

Genes (133): ABCA1, ACTA2, ADAR, AIM2, APOL6, ASPRV1, ATF3, BATF2, BST2, BTN3A1, C1QA, CASP1, CCL8, CEACAM1, CHMP5, CMPK2, COP1, CPT1B, CXCL10, DDX60, DHRS9, DHX58, DRAP1, DYNLT1, EIF2AK2, EPSTI1, ETV7, FBXO6, GADD45B, GALM, GBP1, GBP2, GBP3, GBP4, GBP5, GBP6, HELZ2, HERC5, HERC6, HES4, HSH2D, IDO1, IFI16, IFI35, IFI44, IFI44L, IFIH1, IFIT1, IFIT2, IFIT3, IFIT5, IFITM1, IFITM3, IRF7, IRF9, ISG15, ISG20, LAMP3, LAP3, LGALS3BP, LGALS9, LHFPL2, LY6E, MDK, MOV10, MT1A, MT2A, MX1, NBN, NCOA7, NMI, NT5C3A, NTNG2, NUB1, OAS1, OAS2, OAS3, OASL, OTOF, PARP10, PARP12, PARP14, PARP9, PHF11, PLSCR1, PML, PSMB9, RBCK1, REC8, RHBDF2, RIGI, RNF213, RSAD2, RTP4, SAMD9, SAMD9L, SCO2, SEPTIN4, SERPING1, SOCS1, SP100, SP110, SP140, SPATS2L, SRBD1, STAT1, STAT2, TAP1, TAP2, TCN2, TDRD7, TIMM10, TMEM140, TNFAIP6, TNFSF10, TRAFD1, TRANK1, TRIM21, TRIM22, TRIM25, TRIM38, TRIM5, TRIM56, TRIM6, TYMP, UBE2L6, UNC93B1, WARS1, XAF1, ZBP1, ZC3HAV1, ZNF684, ZNFX1
Column: jci-133-166741-s078.xlsx-Fig_2E-M1_Genes
Caption: Supporting data values

Genes (1047): ABCA1, ABCE1, ABHD17A, ABHD2, ABI1, ABI2, ABRACL, ACAA2, ACAD11, ACOT13, ACP6, ACSL1, ACSM3, ACTB, ACTG1, ACTG2, ACTR1A, ACTR2, ACTR3, ACVR2B, ADAMTSL3, ADAP2, ADAT2, ADCK1, ADGRD1, AFF3, AFG2A, AFG3L2, AGAP6, AGPAT2, AIF1, AJAP1, AK4, ALCAM, ALDH1A1, ALDOA, ALKBH2, ALOX5AP, AMY2B, AMZ1, ANAPC13, ANGEL1, ANKRD22, ANKRD26, ANKRD36C, ANKRD61, ANKS3, ANP32E, ANPEP, ANXA11, ANXA3, ANXA4, AP5B1, APBA1, APCDD1, APLP2, APMAP, APOBEC3C, AQP7, AQP9, ARF1, ARF4, ARF6, ARHGAP1, ARHGAP22, ARHGDIA, ARHGDIB, ARHGEF10L, ARHGEF26, ARHGEF4, ARHGEF9, ARID5B, ARL5A, ARL6IP5, ARLN, ARMH1, ARPC1A, ARPC4, ARPC5, ARPC5L, ARRDC5, ASAP3, ATAT1, ATL2, ATOX1, ATP5F1D, ATP5F1E, ATP5MC2, ATP5MC3, ATP5ME, ATP5MF, ATP5MJ, ATP5PB, ATP5PD, ATP5PO, ATP6AP1, ATP6V0D1, ATP6V0E1, ATP6V1A, ATP6V1C1, ATP6V1D, ATP6V1E1, ATP8A1, B3GALNT2, B3GNT4, B4GALT1, B4GALT5, BACC1, BACE1, BAG3, BAK1, BASP1, BCL10, BCL2A1, BCL3, BEND6, BLOC1S1, BMAL2, BNC2, BOD1, BORCS8, BRAP, BSCL2, BSG, C19orf38, C1RL, C1S, C2, C20orf96, C2CD2, C3AR1, CABP1, CACNA2D3, CACNB2, CALM3, CAP1, CAPN1, CAPNS1, CAPZB, CARD6, CCDC122, CCDC14, CCDC66, CCDC88C, CCND3, CCR1, CD164, CD1A, CD1C, CD1E, CD200R1, CD209, CD22, CD274, CD2BP2, CD47, CD55, CD63, CD81, CD82, CDC42, CDC42EP3, CDCP1, CDH26, CDIP1, CDK5, CDK5RAP2, CDK7, CDS2, CDYL2, CEACAM19, CENPO, CEP290, CEP83, CFL1, CFL2, CHCHD7, CHD1L, CHIC1, CHLSN, CHML, CHMP2A, CHMP3, CHMP4B, CHMP5, CHN2, CHRNA10, CHSY1, CHURC1, CIC, CINP, CKAP4, CLEC1A, CLEC2D, CLEC4D, CLIC1, CLIC4, CLN8, CLU, CMC2, CMTM6, CNIH4, CNN2, COL4A4, COMMD5, COPS9, COQ10A, COX17, COX19, COX6A1, COX7A2L, COX7B, COX8A, COXFA4, CPAP, CPEB4, CPED1, CPLANE1, CPT1A, CR1, CRAT, CREB5, CREBZF, CREG1, CSF2RB, CSNK2B, CSTA, CSTB, CTNND1, CTSA, CTSB, CTSD, CTSK, CTSL, CXCL16, CXCR1, CYB5R3, CYB5R5, CYSLTR2, CYSTM1, DACH1, DAGLA, DAZAP2, DBI, DBNDD2, DCAF12, DCTN6, DCUN1D4, DDA1, DDX10, DDX31, DENND11, DERL1, DESI1, DEXI, DGAT2, DGLUCY, DHCR24, DHRS11, DHX57, DIP2A, DNAJC15, DNAJC3, DNHD1, DOCK1, DPH3, DPY30, DSC2, DSE, DST, DTX3L, DTX4, DUSP3, DYNC2H1, DYNLL1, DYNLRB1, DYSF, EHD1, EIF4E3, ELK3, ELMO2, ELOB, ELOC, EMB, EMC3, ENGASE, ENY2, EPB41L2, EPHA4, EPM2A, EPPIN, ESRP2, ETFB, EVI2A, F2RL2, F5, FAAH, FADD, FAM107B, FAM120AOS, FAM135A, FAM161A, FAM20A, FAM229A, FAM53C, FAM89A, FAM89B, FAM8A1, FAM9B, FBP1, FBXO6, FCER1G, FCGR1A, FCGR3A, FCGR3B, FFAR2, FGD6, FHIP2A, FLOT1, FLVCR2, FMO4, FOLR3, FOXM1, FOXRED1, FOXRED2, FPR1, FPR2, FRRS1, FRY, FTCDNL1, FTL, FURIN, FXN, FZD5, G6PD, GAPDH, GARRE1, GAS6, GASK1B, GBA1, GCA, GCNT1, GDI2, GJA1, GK, GLIPR2, GLMP, GLRX, GLUL, GM2A, GMFG, GNA15, GNG10, GNG5, GNS, GOLGA4, GOLGA8N, GOLGA8R, GOLPH3, GOLT1B, GPR135, GPR137B, GPR27, GPR35, GPR84, GPRIN3, GPSM3, GRB2, GRIN2C, GRINA, GSDMB, GSN, GSR, GSTK1, GSTO1, GYG1, H1-2, H1-4, H2AC11, H2AJ, H2BC18, H2BC21, H3-3B, H4C9, HEMK2, HHLA2, HLA-DQB2, HLX, HMGXB3, HNRNPL, HP, HPS6, HS2ST1, HSBP1, HSD3B7, HSP90AB1, HSPD1, IARS1, IDH3A, IFITM1, IFITM2, IFITM3, IFNAR2, IGF2BP2, IGF2BP3, IGFBP7, IGIP, IL10, IL10RB, IL11RA, IL1RN, IL23A, IL5RA, IMPA2, IMPDH2, IPO11, IRF2, IRF2BPL, ITGA1, ITGAM, ITGB5, ITGB7, ITIH4, ITPR1, ITPRIP, JADE1, JAK3, JMJD7-PLA2G4B, KANK2, KAT2A, KCNAB1, KCNC4, KCNE3, KCNJ13, KCNJ15, KCNJ16, KCNJ2, KCNJ6, KCTD11, KIAA2013, KLF12, KLHDC1, KLHDC7B, KLHL2, KLHL5, KREMEN1, L1TD1, L3HYPDH, LAIR1, LAMB2, LAMC1, LAMP2, LAMTOR2, LAMTOR3, LAMTOR5, LANCL2, LAPTM4A, LAPTM5, LASP1, LAT, LBR, LCP1, LDHA, LEAP2, LEPR, LEPROT, LGALS1, LGR4, LHFPL2, LHX4, LILRA5, LILRA6, LILRB2, LILRB4, LIMK2, LITAF, LMAN2, LMCD1, LMNA, LMNB1, LMO2, LMO7, LRPAP1, LRRC19, LRRC8E, LRRK1, LSM10, LSM6, LUC7L, LXN, LY96, MAD2L1BP, MAF, MAFB, MALT1, MAN1A1, MAN1C1, MAN2B2, MAP1LC3B, MAP3K8, MAP4K1, MAP7D3, MAPDA, MAPK1IP1L, MAPK3, MAPK8, MAPKAPK5, MARCO, MATCAP1, MBNL2, MBOAT7, MCCC2, MCEMP1, MCFD2, MCMBP, MCRIP1, MCTP2, MGAM, MGAT2, MGST1, MGST3, MICB, MKI67, MLLT1, MMP19, MMP25, MMS22L, MOB1A, MOB1B, MPDU1, MPHOSPH9, MPO, MPPED2, MROH7, MRPL28, MRPL33, MRPL44, MRPL47, MRPS16, MRPS18C, MRPS25, MS4A4A, MSMO1, MSRB1, MT1X, MT2A, MTAP, MTHFD2, MTOR, MTPN, MTR, MTX1, MXD1, MXRA7, MYCBP, MYD88, MYL12A, MYL12B, MYL6, MYO15B, NAMPT, NANP, NAP1L1, NAPSA, NARS2, NAT9, NBPF15, NBR1, NCAPD3, NCAPG2, NCF4, NDUFA1, NDUFA11, NDUFA6, NDUFB1, NDUFB3, NDUFB4, NDUFB9, NDUFC1, NDUFS7, NDUFS8, NDUFV2, NEK1, NEMP1, NEU1, NFE2, NFIL3, NHS, NIBAN1, NIBAN2, NID1, NINJ2, NKG7, NKTR, NLE1, NLN, NME9, NOL9, NOM1, NOP10, NPB, NPC2, NPHP3, NPIPA1, NPTN, NR1D2, NRAS, NRBF2, NRM, NUCB1, NUDT21, NUP153, NUP188, NUP214, OGFR, OLFM1, OLIG1, OR5AN1, ORMDL2, OSCP1, OSGEPL1, OST4, OSTF1, OSTM1, OTUB2, OXNAD1, P2RY1, P2RY2, PAIP2B, PAN2, PARP9, PAX6, PCCA, PCDH12, PDE4DIP, PDLIM2, PDLIM7, PELO, PER3, PFN1, PGAM1, PGAP6, PGD, PHLPP2, PHOSPHO1, PHTF2, PID1, PIK3AP1, PIM1, PIM3, PKM, PLA2G7, PLAC8, PLBD1, PLBD2, PLEKHG2, PLEKHO2, PLIN2, PLIN3, PNP, POLD4, POLR1C, POLR1E, POLR2L, POMP, POP5, PPARG, PPFIBP1, PPFIBP2, PPHLN1, PPM1M, PPP1CC, PPP1R11, PPP1R2, PPP1R3B, PPP2R1A, PPP6R1, PRDX5, PRELID3B, PRKAR1A, PRLR, PRPF38B, PRPF39, PRPS2, PRR13, PRR5L, PRRG1, PRRG4, PSENEN, PSMB2, PSMB3, PSMB5, PSMC1, PSMD8, PTAFR, PTCD3, PTGER2, PTGS1, PTP4A2, PTPDC1, PTPN1, PTPRJ, PYCARD, QNG1, QPCT, QSOX1, R3HDM4, RAB10, RAB11A, RAB13, RAB14, RAB1A, RAB1B, RAB37, RAB3IP, RAB44, RAB6A, RAB8B, RABAC1, RABGAP1L, RAC2, RAD23B, RAP2C, RASEF, RBFA, RBM18, RBM4B, RBM6, RBX1, RCCD1, REDIC1, REXO2, RFC3, RFLNB, RGL1, RHOBTB3, RHOG, RHOU, RIOX2, RNASE2, RNASE3, RNASEK, RNF181, RNF185, RNF24, RNFT2, RRAGA, RRP1, RSAD1, RSKR, RSU1, RTL8C, RTN1, RTN3, RTN4, RTTN, RUFY3, S100A10, S100A11, S100A12, S100A4, S100A6, S100A8, S100A9, S100Z, SAAL1, SAMD12, SAR1A, SARNP, SASH1, SASH3, SCCPDH, SCD, SCGB3A2, SCN2B, SDC4, SECISBP2, SEL1L3, SELL, SELPLG, SEPHS2, SERF2, SERPINA1, SERPINB1, SERPINB10, SETD1B, SETD9, SEZ6L, SF3B6, SFMBT1, SFMBT2, SGTB, SH3BGRL3, SH3GLB1, SH3PXD2A, SH3PXD2B, SHISA5, SHKBP1, SHPRH, SIGLEC10, SIGLEC5, SIRPA, SIRPD, SKA3, SLAMF7, SLC12A2, SLC14A2, SLC16A4, SLC18A1, SLC18B1, SLC19A2, SLC1A3, SLC24A4, SLC25A20, SLC25A37, SLC2A3, SLC31A2, SLC35A4, SLC35G1, SLC35G2, SLC36A1, SLC38A2, SLC39A8, SLC5A3, SLC61A1, SLC6A6, SLC8A1, SLC8B1, SLC9A1, SMAD1, SMC2, SMG8, SMIM30, SMPDL3A, SNAP29, SNED1, SNRPB2, SNRPD1, SNX12, SNX29, SNX3, SOCS3, SOCS5, SOD2, SORBS3, SPATA13, SPCS1, SPIN2A, SPIN3, SPPL2A, SPRING1, SQOR, SRD5A3, SREK1, SRGAP3, SRGN, SRP14, SRP19, SSBP1, SSR4, ST14, STAU1, STK31, STK40, STOM, STON2, STXBP2, SUMO1, SUMO2, SUPT4H1, SUPV3L1, SURF4, SWAP70, SYNGR2, SYNJ2BP, SYS1, SYT11, TAF10, TAF12, TAF13, TAF4B, TAGLN2, TALDO1, TAPBP, TARBP1, TAS2R30, TBC1D10A, TBC1D22B, TBC1D9, TBX19, TCN2, TDRD6, TDRD9, TEN1, TERF2IP, THAP2, THNSL2, THOC1, THSD4, TIFA, TIMM8B, TIMP1, TLR8, TM2D2, TMA16, TMBIM6, TMED2, TMED3, TMED8, TMEM108, TMEM127, TMEM167A, TMEM167B, TMEM176A, TMEM176B, TMEM182, TMEM185B, TMEM50A, TMEM9B, TMPRSS3, TMSB10, TMSB4X, TNC, TNF, TNFAIP6, TNFSF8, TNIP1, TNNT1, TNR, TOGARAM2, TOR1A, TOR1AIP1, TOR4A, TP53INP2, TPM3, TPM4, TPPP3, TPST2, TRAPPC1, TRAPPC5, TRIM21, TRIM24, TRIM25, TRIM69, TRIM7, TRMT13, TSHZ3, TSPO, TSR1, TSSK3, TTC17, TTF2, TUBA1A, TUBA1B, TUBA1C, TUBGCP2, TUBGCP4, TXN, TXN2, TXNL4A, UBA5, UBA52, UBAP1, UBC, UBE2B, UBE2F, UBE2G2, UBE2J1, UBE2L3, UBE3D, UBL5, UBQLN2, UFD1, UNC5CL, UPF3A, UQCR10, UQCR11, UQCRB, UQCRQ, USB1, USP28, USP36, USP49, UTRN, VAMP5, VAPA, VAT1, VDR, VENTX, VIM, VNN2, VOPP1, VPS26A, VWA5A, WASF1, WBP1L, WBP2, WDR1, WDR59, WDR75, WIPF2, XPO4, XRCC5, XYLB, XYLT1, YIPF1, YIPF2, YWHAH, ZBED11, ZBTB40, ZBTB44, ZCWPW1, ZDHHC12, ZDHHC20, ZFAND3, ZIK1, ZMAT1, ZMAT2, ZMYND11, ZNF101, ZNF154, ZNF175, ZNF182, ZNF202, ZNF221, ZNF223, ZNF266, ZNF337, ZNF33B, ZNF438, ZNF461, ZNF485, ZNF530, ZNF532, ZNF546, ZNF577, ZNF589, ZNF660, ZNF667, ZNF736, ZNF74, ZNF780B, ZNF783, ZNF883, ZNHIT1, ZSCAN12, ZYX
Column: jci-133-166741-s078.xlsx-Fig_3D-Unnamed_0
Caption: Supporting data values

Paper: PMC10645394 (part 1 of 2)
